Paper: PMC8724634 (part 1 of 2)
Source: Rummagene, which extracts columns of genes from supplementary tables. Genes are given as human symbols even where the study used another organism, and not in the table's order.

Column: mmc4.xlsx-JY-PG_Genes
Caption: Supplemental Table S4
Genes (2499): EXD3, IFI30, RHBDD2, RUVBL2, APOL1, RPL18A, CNOT9, KIFC1, EFHD2, FPR2, FOXA2, ANKHD1, VRK3, NAGLU, MYO1G, WDR44, LDHA, EXO1, YIF1B, NUAK2, OPA1, CCNI, CXorf38, MGAT3, CAD, MSC, RRP15, PSMD2, TEDC1, TRPV2, CDK12, PARP1, BCAS4, ORC2, SMARCA2, GZF1, MICU2, COX7A2L, DNAAF2, TXNDC5, ATF7IP, SRRM2, FLAD1, ETV5, EIF4G3, BMI1, NEK4, EFNA3, TUBGCP3, PAN2, SUZ12, HLA-DQA2, GMEB1, POLR2C, RBM19, PSMB10, ZMYM4, TPP1, CCNB1, B3GNT2, TTC7A, MYO9A, LPIN1, MCPH1, TNRC18, AP5M1, METTL13, COMMD2, MASTL, ALDOA, SEMA4A, POLR2B, CD79A, COMMD10, BRCA1, LSP1, MAPRE1, METTL26, ZCCHC3, FTH1, AGTPBP1, NSD2, HDAC6, WNK1, MGRN1, RPP30, HCK, NDUFC1, OS9, COPZ1, NPM1, IPO4, HLA-DQB1, FUZ, GAB3, PLPBP, CLDN23, TIMM50, COPB2, EIF3H, KANK2, OGT, TDP1, FEM1B, RALGAPB, NCK1, DMAC1, AEN, C1QBP, CEBPZ, RPS9, GP6, HMGN2, RPLP2, SLC25A12, ITPK1, VRK1, RARS1, MBD2, GOLGA4, DHX33, SFPQ, BST2, DDX41, DUSP16, MTX1, LRRC20, ZNF518A, GNL2, AMFR, PRKAB1, PQBP1, GABARAPL2, NUP85, PI4KB, BRI3BP, FOXJ2, PTPN12, DNMT1, EML3, MEF2D, ARPC5, SPECC1L, RPL29, PRPF19, RPS11, CUX1, N4BP1, AIMP2, ARHGAP18, EIF4ENIF1, CTNND1, NASP, ZNF770, GPRASP3, CSRNP2, RMI2, GAS7, PRPF8, ODC1, EEF1E1, UTY, ZNF446, KPNA2, DLGAP4, SPIB, SLC25A46, YJU2, ITGB7, PTBP1, FHOD1, MALT1, ENHO, KNSTRN, HIPK3, CDK1, EIF4B, CRYZ, RAB3GAP2, SNRPB, TRIM37, IER3, ATP6V0B, SPAG16, FRMD8, IVD, RNF187, LONP1, PLS3, NUDT16L1, TACC1, ALDOC, MCM4, AURKAIP1, EMC1, PFKFB4, STIM1, SH3PXD2A, KIF3A, INTS4, PIK3R4, PSAT1, IMMT, HLA-DPB1, TANGO6, HCFC2, SPTBN1, RIC1, ATIC, NRDC, DDX47, CKS2, SNAPIN, CCDC117, DDX10, GATA3, HDAC2, PYCARD, GOLGA1, WIZ, MTMR6, RALGAPA1, OGG1, FBXL6, CHCHD6, JADE2, FAU, ELP2, APC, APPBP2, NDUFS7, USP3, RIOK1, POC5, EIF3F, C11orf68, ITGB2, SASH3, DBI, CEP55, BCAP29, RANBP9, VBP1, MYEF2, CSTF1, ZSCAN25, HK2, SMCR8, DENND4C, STX18, TRIP4, ZGPAT, ALDH1L1, KMT2A, ECE1, ATP2B4, NSD1, ZNF16, ATM, AKR7A2, RPS18, TMED3, TMSB4X, TOM1, ELF1, TOLLIP, GNB5, NUP205, HCFC1, ASB8, ATP6V1C1, ARFGEF2, SAP130, NCBP3, CORO1C, YTHDF1, TXNIP, DEK, KIF11, DTX4, NUSAP1, BRIP1, FLII, RUBCN, FBXL12, LMAN2, MPI, SNRNP70, UFD1, KARS1, N4BP3, RNF181, WWP2, DROSHA, TSR1, GINS1, GIGYF2, PAWR, RGS1, HADHA, BICRA, REV1, SET, HSPA4L, MXD1, STK17A, NDUFA3, NUP133, PIK3CA, CCT7, ADNP, PAQR8, AGPS, FLI1, WIPF2, GGT1, HSPA13, APOB, ELP5, XXYLT1, MNT, MFAP1, TNFRSF13B, SAPCD2, GLCCI1, NOTCH1, FLNB, MAN2C1, KIF15, RIPOR2, FDPS, GHITM, AP2B1, RPL36, MFSD2A, LMNA, WNT10A, AGL, HEG1, UBA7, POU2AF1, RFTN1, EIF2S1, CRBN, BRK1, HAUS1, TMEM200A, NOC2L, PIEZO1, HSF1, SH3GLB1, KLC4, DSG2, KDM5D, COG1, MTHFD1, HOXA1, ELAVL1, HCFC1R1, NOC3L, LUC7L3, ATP5MC3, PSMG4, RBM38, TRIT1, MED30, DHX38, TRIP11, ZFAND5, STAU1, PRRC2A, CLN5, OFD1, CD83, RHOF, PLD1, AURKB, COX4I1, PGP, NAT10, KLK11, CHMP7, HPS5, MAP3K1, CDSN, AKAP13, CLPTM1, TTC21B, AMACR, KLHL8, ERCC5, ZHX2, SRF, RGS16, SIN3A, METAP1, ANKRD11, LAPTM5, MYC, ARHGEF2, ZFP36, INTS13, DNAJB12, PIK3C2B, SDAD1, BFAR, SGSH, TES, NKTR, ZNF202, COG4, ARID3B, PTK2B, SREBF2, PSMD13, KIFBP, PRPF6, MYO9B, COX5A, IL2RG, CAPN7, PPIL2, ETF1, ZNF318, GTF2E2, TEDC2, ATP8B2, DNAJA1, MCM6, HAUS6, ANAPC1, TMEM131L, MTREX, BPTF, NCOA2, NADSYN1, BABAM2, DUSP14, EIF2B5, PPCDC, SHOC2, TPBG, PTOV1, SACS, WRNIP1, ATAD2B, ABHD14B, MRPL16, NFATC2IP, HNRNPA3, SMARCE1, IPO8, IER5, MARCKSL1, SEC13, SGTA, NBEAL2, UXT, DHODH, ABI3, TPD52, EBI3, ERC1, CASP8AP2, MIIP, GOLGB1, NRBP1, SUSD3, APOL2, DYM, KIF1B, UPF1, TRIM28, ANKZF1, ERAP1, PIGT, YLPM1, SMN1, MBNL3, PUM1, TASOR, ANKRD37, NUP50, RPL6, RAE1, USP19, SYNPO, XPO1, PCBD1, PARP4, SHMT2, U2SURP, GEN1, FHIP1B, HERC1, DDX31, COP1, RPS2, HOOK1, ESF1, EDRF1, SNX1, NFKBIB, MDFIC, ANKRD52, NCAPD2, CMIP, PTPRC, PRR11, ZW10, ESYT2, EFNA4, TTLL4, ARHGDIB, POLE, WDR11, SLAIN1, GM2A, AIMP1, NAA30, ZNF385C, ZNF574, KCTD20, SCFD2, SENP7, CNTROB, AKIRIN1, RPAP1, STEAP3, LGALS8, RBM28, ESPL1, EIF6, USP5, NFATC2, RPL34, TCF3, DCAF11, ZBTB32, SCAF1, R3HDM4, STAMBPL1, TIMM17A, JMJD1C, KLF10, NCF4, IKBIP, TIMM17B, MCM3, SMARCC1, FGD6, VPS16, PARP14, PPIL3, PRIM1, RASGRP1, RPL7, PLIN2, ZC3H7A, VPS8, ARLN, GADD45B, CIAPIN1, MIF4GD, TYSND1, LYN, ZNF296, TUBGCP2, PDK1, AAAS, PRR14, HNRNPU, DHX9, KLHL6, FOXO1, NT5C2, LRBA, RGS14, SLC30A7, NR1D1, TFIP11, BOLA2, C12orf43, ZNF526, NCBP1, UEVLD, CEP41, RPS8, CNOT1, ADD3, IPO7, SHKBP1, TRIM35, TBP, MCM10, ARHGAP17, NDC80, KIF20B, SON, LIMK1, MRPL17, CR2, ZNF417, KSR1, TSEN34, SDHAF3, PIKFYVE, HLA-E, USP48, ZC3H3, NOB1, POLR1B, INTS1, SAMD1, GLTP, EXOC4, CARS2, CD79B, PIGF, MFSD8, NDRG1, KNOP1, HES1, WDR6, CAMK1D, RAD50, PACSIN2, AHCY, REPIN1, PPIB, SYNJ2BP, MRPS34, ZWINT, KBTBD4, TMEM214, AARS1, NELFCD, NUDC, TAB1, SRP72, ELAC2, REXO1, TRAF1, CHAMP1, PCLAF, ATXN2L, GNB1, MAPRE2, MKNK2, CHAF1B, TTK, FIZ1, DOCK4, NUDT14, SCCPDH, RPS6KA3, UGGT1, NOLC1, ZNF274, EFR3A, ATRX, CTNNB1, GATC, HELZ, VARS2, ABL1, RPL19, PPIP5K1, ICE2, SLC38A10, MIF, BUB3, TAF6L, STX12, EEF1D, DENND3, DDIT4, HECTD1, MYO1C, AIFM2, NPEPL1, PAX5, WDR7, RAPGEF6, PLAA, MELK, RPRD1A, ANKRD17, SNRPD1, FOXM1, PHKB, DDX1, FKBP4, POLDIP3, SZRD1, DENND11, MLKL, PMAIP1, PSME4, PLXNB2, PIK3R6, GIMAP6, AP1M1, TTC12, BCAP31, ABCF3, PKN1, ARID2, TSC22D3, ROBO1, HNRNPUL2, CHID1, UBXN7, ARHGEF1, KCTD10, MAPKAP1, TLR10, ATP5F1C, RREB1, VAV1, CPSF3, ZNF496, TFDP1, NCAPD3, PARP8, MIX23, CLSTN1, KRIT1, SH3KBP1, CCT6A, GNA15, NCAPG, DYNC1LI1, MTR, CYP20A1, SIPA1, SHCBP1, RELA, DHRS13, TNIP2, GTPBP3, MED14, TSEN54, ANKRA2, ASNS, SYK, NFYA, FBXO42, UBL7, RTRAF, CDH17, ITGB3BP, TFDP2, FARSA, RALY, MAP3K8, TROAP, PRDM2, MAPK6, PCBP2, VPS53, ANGPTL6, SLC7A1, SETD5, NDUFAF4, MAP3K14, EIF3E, COPG1, RSAD1, CEP152, TRAIP, ZNF827, CYLD, DST, HDAC1, CENPF, DCPS, GRAMD2B, NUP210, FTL, GPATCH8, TECR, TCP1, COPA, TCP11L2, TOP1, PRKCI, ZBED1, CCR7, VPS13C, INTS8, KXD1, PEX3, AXIN1, SNRNP200, ST6GAL1, DICER1, AP3M2, CORO1A, CTR9, DHRSX, C12orf57, POLR2A, COPS3, MYD88, POLR3GL, FAM171B, STAT1, ORMDL2, HDLBP, BAX, LMNB1, EPG5, NME4, DPY19L4, FNDC3B, TIMM10B, RRP8, TRIO, SMYD3, UNC93B1, RPN2, VCL, UBL4A, FOXK2, SYMPK, HNRNPK, IMPDH2, TJAP1, DCAF16, NEDD1, ARHGAP30, HDAC5, DDX54, BAZ1B, DDIT3, CCDC124, NOP14, CFAP20, MYO18A, GNB2, DUSP11, MSH2, ZNF804A, DERL1, PLEKHJ1, LAMA2, THAP11, ARIH1, PSMC4, OSR2, ECT2, GFI1, MEAF6, DHX29, SEPHS2, USP22, HLA-DRA, PDIA6, MAPK14, TICRR, CENPN, HNRNPUL1, GATAD2A, IPO13, SLC16A1, RASSF1, CAMK4, FGD3, HERC3, ZMYM2, PIK3CG, ATAD5, IQGAP1, WAC, ELOB, CEP290, CEP250, SMC6, FANCI, CSDE1, GSS, ARHGAP26, SART1, AHCTF1, B2M, NEMF, STRAP, SEC16A, SAC3D1, NFKBIA, ATP6V1F, APOBEC3H, DOT1L, MORF4L1, ZCCHC7, ANKLE1, STT3B, CAMKK2, P4HA1, STT3A, TNPO3, PHF2, PABPC4, TNRC6B, VWA8, TANK, SRP54, TRAPPC2L, HLA-G, CDC37, MS4A1, EIF3D, RAB11FIP4, STAG2, ADNP2, CARM1, SMYD4, BECN1, SPAST, ILDR1, TAPBP, PRDX2, MICU1, PPP1R18, MYCBP2, CCT4, RAD21, TMEM164, CDC42, CCNF, LEO1, ACTR2, RBM5, HROB, GTSE1, QPRT, SLC25A1, DCAF1, RNF34, CRYZL1, ERAL1, MEST, IMPA1, GMDS, VARS1, FAM111B, ACAP1, URB1, WIPF1, PPP4C, NAXE, ATRIP, ELK4, PALM2AKAP2, KDM3A, TRAPPC5, ATXN7, SAE1, TCAF2, CCAR1, EEF2K, CTSC, CEP97, SNX2, PTBP3, R3HDM2, PRMT2IP, PPP1R12A, TBC1D5, TFPT, DRC4, NDUFA6, TUT7, TAF15, ACSL4, TXNDC11, DDX59, PLEKHM1, ACO2, TMEM143, MED24, CSE1L, PDCD4, SRPRA, MED21, SP110, KATNBL1, PAAF1, EIF3A, CCDC18, HNRNPM, ETV6, MEF2C, RAD54L2, RAD23B, ABI2, FMNL3, IL12A, KDM1A, HERC2, ZNF592, HPS6, DLGAP5, FNTA, FOXJ3, MPHOSPH8, CAST, DELE1, GOLGA3, BOD1L1, ACTR3, BCHE, GPATCH2L, UFL1, TBC1D15, TGM5, TTI1, PRR3, CDCA2, UBXN4, EMC8, SIK2, MRPS12, TRAPPC10, ARHGAP12, RNF14, KNTC1, ADAM15, RPL13, DOCK2, NKAP, ABCB8, GNL1, EEPD1, SEC24C, E2F8, WASF2, KNL1, NLRP11, LMO7, EIF2S2, CHD3, NUP98, MED27, SKIC2, EIF4H, CORO7, EHBP1, NUP88, MCM5, EPRS1, SYNE3, C18orf63, MAPKAPK5, COX10, PSMB4, GET3, ARHGAP45, TPR, SHC1, TKT, PPP4R3A, ZNF598, MIA3, ATP6V1B2, COG8, SEL1L3, AP3M1, RUSF1, ATP5F1D, PRAME, TIMELESS, UHRF1, RAD9A, TNFAIP1, GTF2H3, ABRAXAS2, SLU7, NDUFA1, CCDC28B, FUCA1, PLK1, TBL2, CLP1, HNRNPA1, UBAP2, CENPA, QRICH1, FKBP5, ZNRF2, NCDN, ATP1B3, SAP18, MOAP1, CFL1, RADX, TLN1, UNC13C, FASTKD2, DAPK1, SMG5, GRHPR, FRYL, NIBAN1, MDH2, ITPR3, RASAL3, AKNA, CNOT12, ASH1L, CPSF1, SUPT16H, SF3B1, RPTOR, CBFA2T3, H1-2, STRN3, UHRF2, CIITA, TPP2, GLIS3, MOV10, NCKAP5L, ERCC6L, MVB12A, TRPC4AP, HTT, CKAP5, OSGEP, RIC8A, PRRC2C, PER2, FOCAD, ATP6V1A, METTL3, CHMP5, HMGXB4, ZYG11A, FANCM, RPL3, LHX2, TRIM25, POLR3E, PRKDC, TMEM129, ZNF512B, FHIP2B, ZNF362, TRIM11, DENND6A, LARP4, SMC1A, AGO3, MVD, DIS3L, GPHN, PDCD1LG2, SCAF8, ECPAS, KLHL13, LPCAT3, RBBP7, CETN3, KAT7, HERC4, PHF3, TIMCC, XPO5, BCL2A1, BCAT1, CDK5RAP3, RPL14, USP10, KRABD3, HTATSF1, ZNF777, FMNL1, ATP7A, NAIP, GART, SATB2, GIGYF1, SMCHD1, BAP1, TRIM65, HCLS1, LTK, PEAK1, EIF3G, NEDD4L, HNRNPA2B1, CRAMP1, NBR1, LNPEP, RBBP8, DOCK8, COG5, KANSL3, ARHGAP42, KIF18B, RPL8, FYTTD1, ZSCAN2, GRAMD4, CUL2, PIN1, NPRL3, GNPNAT1, YME1L1, CFAP298, POLE4, CPN2, CRCP, HAX1, ABHD3, CTNNA1, INO80E, TOP2A, LRRFIP1, PHF20, SOCS5, STXBP3, YTHDF2, FARSB, SRCAP, MUL1, NCOA3, GATAD2B, HHEX, HEXA, SMC3, TTC17, GMPS, XRN2, SENP3, SCNM1, BUB1, TRRAP, PHF8, TSLIG3C, PPP1R15B, URGCP, DEGS1, PSMB3, RBM34, CEP295, HSH2D, DNAJC21, MBNL1, DNAH6, ATP8A1, ASNSD1, CIP2A, TTL, MRPS16, NCKAP1L, SH3TC1, PTMA, RHOV, ARMC9, UBTF, SLC30A5, DZIP3, PI4K2A, POMP, NCOR2, KMT5A, ATXN2, DNTTIP1, ATP5PB, MYH9, MITD1, MED16, SYNGR2, CIZ1, API5, MTDH, DSN1, C19orf53, NOL11, BHLHE40, PRDM4, CEBPB, DOK1, BLOC1S5, LONP2, SMARCAD1, NEURL4, TIPRL, TUSC3, NIPA1, RAB3GAP1, ACSL1, PKMYT1, CTBP1, CHD8, ZNF292, NTHL1, HAT1, DCAF7, TP53INP1, RERE, MNAT1, NMD3, FCER2, RGS10, FKBP15, TIE1, PPP1R13L, CD74, FANCD2, RPLP1, E2F4, PRDX3, XPOT, ZDHHC8, KIF24, NUP160, MED25, FBL, FSCN1, NOP16, MATR3, SPC25, NHLRC3, MAP4K1, SLC35B2, SMPD4, ARFIP1, FADS1, APOL6, RWDD2B, ZNF143, TRAPPC11, IGF2R, FRMD4A, TCEA1, BLOC1S2, CREB3L2, MYL6, KIAA0586, VIM, ASXL1, SMG1, GLS, JAK3, AKT2, MXI1, PSMA3, CCNDBP1, DIAPH3, KLHL38, RPL35, TAOK2, NPAT, VPS39, PSMB8, STS, SDK1, KIF22, SEC62, TMEM209, ETV4, NR4A1, MSRB1, GUCY1A1, INPP5E, TRUB1, FBXO25, SFI1, YEATS4, CELSR3, HLA-DRB3, PFKL, SAP30L, ANXA6, IRAG2, PCDHA1, MTPN, ADAM8, VGLL4, ATXN10, EIF4G1, INCENP, BLOC1S6, ECHDC1, MRPL4, NDUFAF5, SLC23A2, PAF1, ZC3HC1, SLC27A1, HMBS, TRMT5, RPL5, KDSR, CDC20, ATP1A1, HYCC1, SMPD2, ARID5A, BNIP2, USP30, RAPGEF2, SIAH2, UBE2H, DNPH1, SLC4A1AP, ZNF226, IARS1, RBM33, RUFY2, MDN1, UHMK1, ANAPC7, MUC16, EXOSC5, TMEM43, DGKQ, ATG4D, CENPC, LRRC26, GBP4, EP400, MTOR, RAN, MPND, LRSAM1, ATP13A3, POLH, COPS7A, RNF139, TNIP1, WDR26, TERF2IP, HGH1, PPIG, NSL1, ARID3A, LDLRAP1, POLQ, SLC29A1, BHLHE41, CNPPD1, PNRC1, PYCR2, CDC27, SCD, ERN1, SKIC8, SPRTN, FANCF, IPO9, PCF11, ABHD17B, FCHSD2, APEX1, RNF213, HP1BP3, ILF2, PPP3CC, IL4I1, LIG1, FAM149A, CELF2, OAS1, AUTS2, LAMC1, SSX2IP, HINT1, DGKH, EXOSC6, TBC1D22A, SEMA7A, DTL, RETREG3, UNG, HAUS2, BOP1, STN1, MPHOSPH9, NISCH, UBN1, TMEM147, HSD17B4, GTF3C1, PPP1R7, TRAP1, VMP1, TMED9, ELFN1, BRAT1, CD55, CCT2, ANKRD50, MRPL9, CNOT2, QSER1, IRF5, MARCKS, GDE1, XRCC1, FLOT2, SPZ1, CEP76, GNAS, DALRD3, LRCH3, EFCAB14, SLC19A1, DRG2, TTC4, TGIF2, MAT2A, CCDC93, IRF9, THG1L, SMS, PAXBP1, UBE2B, LDHB, CIT, ENO1, SORL1, ITGA4, OGA, XAB2, CDR2, MED12, DDX27, CBFB, ARMC5, HEXB, SSH2, MTM1, SLX1A, WDR76, ZER1, FKBP3, ADAM23, EDC4, TAGLN2, UFSP2, ACAT1, RCSD1, EIF2D, FBRS, WDR36, WDR91, VPS13A, SYNE2, HDAC3, E2F7, MTFR1, FASN, IKZF2, RELB, EXOC8, TIMM29, SF3B2, CSTF2, ARPC2, CCDC12, TMEM258, ALDH9A1, MRPL37, NDUFV3, ALDH16A1, TXLNA, TYW2, RPP38, MKI67, IGBP1, SREBF1, ZDBF2, PIK3R5, MAP3K2, SMC2, AFF1, AKIRIN2, MTG1, MYO15A, INTS5, WDR77, SUDS3, MTNAP1, GTF3C2, LRRC58, SMNDC1, DNAJC10, AP5Z1, FOXC1, ARHGEF18, NCF1, DIS3L2, CSNK2A1, RABGAP1L, SEC23IP, TBC1D32, UNK, TRIM38, RSBN1L, EED, TRIP12, CDC42SE1, PREX2, UBE2Z, PDS5A, NRCAM, ITGB3, PIK3CD, DUS2, MZT1, ZBTB1, ATG101, ELL, S100PBP, SAR1A, MTBP, TWF2, MED1, IMP3, EBPL, DUSP5, COQ2, TNFRSF1B, EDF1, MRPL23, TJP2, MSH6, HSF2, SRPK2, RPS17, PSME2, DDX24, SIKE1, STK11IP, KIAA0930, PNRC2, ZSWIM8, ZNF775, ATAD2, MIDN, DNMBP, ANKRD26, DYNC1H1, NUP153, ERI3, ELK3, ARHGAP27, ATP6AP1, UBE2S, ARF6, ZNRF1, TK1, DEPDC1B, ANKLE2, CEP43, ECH1, TSC2, SYAP1, PSPC1, NDUFA11, ANKRD13A, TRIM34, ALKBH5, ACLY, IWS1, NEK2, CSTF3, MT-CO2, NSUN2, CTDP1, EPHA3, HAUS8, TFRC, NCOA6, PSMC5, LARP1, GPKOW, CHD7, ZFP91, PFAS, EIF3B, ZFC3H1, ATXN1, UTP23, CCHCR1, PCNA, PLEKHG2, SUPT5H, PHF23, PAPOLA, RSL24D1, PRRT3, GRK6, EP300, POLR2E, FUNDC2, HLTF, QKI, BRF1, USP34, ABR, TUBGCP5, TMED10, GNL3, FAM91A1, FBXO21, WDR19, TPCN1, MTA2, EEF2, HAUS7, ADIPOR1, FBXO5, COL9A3, RALGAPA2, DDIAS, TMEM70, ZCCHC2, HMMR, KMT2E, ERBIN, PRIM2, NUP155, WDR18, TMEM39B, GNPTG, DCP2, PRKAR1B, RABGEF1, NAA20, PRSS38, DFFA, HOOK3, SLAIN2, CCDC174, AP1B1, AP5B1, CD70, HLA-DQA1, UBR4, DONSON, MTUS1, EIF2B4, BTBD2, CAP1, EIF4A3, CLNS1A, POLRMT, H1-4, MCM7, IREB2, DAZAP2, NENF, CCDC88C, MXD4, PCCB, RPL10A, BAG3, POP1, TBCE, EPC1, GMIP, TBCD, PIGO, KDM3B, AHRR, TCF25, NUDT4, PDPK1, USP39, RACK1, TAF6, RPS16, EVC, HSP90AA1, LACTB, PCDHGC3, PNN, SCAND1, MBOAT7, COASY, PIGA, CIB1, STXBP2, BRD2, SNTB2, ZFAND6, ZNF264, SLAMF7, POLR1A, ACOT8, QTRT2, KDM6B, UAP1, BAHD1, FERMT3, CHST2, ZNF385A, FCMR, HDDC3, RB1CC1, POLR1F, SLC26A1, SAP30BP, DNAH17, SSRP1, PPP2R3B, RANBP6, TSLIG1, HERPUD1, DHX36, UCKL1, ZNF317, LPAR5, SGTB, NCOR1, PDIA4, VPS50, SPAG5, SRPRB, TRAPPC8, GEMIN4, NAMPT, JAK1, ADGRG5, TCF12, DCTN4, WDR1, LTV1, CHAF1A, ING4, POLK, CMTR1, BICD2, PPP1R35, KDM4B, WASHC4, GCC2, FAM120B, USP37, PEG3, ZNF655, PRKD2, SMARCA5, TBL1X, LMAN2L, UBA6, PUM3, ITGAL, IRF2BP2, RPL23A, SPATA2L, DCTN3, PCBP1, HLA-C, HLA-DOA, ALG8, UBXN1, IQGAP2, CDK17, SMC5, COMMD3, UTP11, OR2A25, THYN1, JUN, COPS2, SFXN2, NBDY, CCR10, RAPGEF1, ABCB10, SPG11, USP4, NAA38, SPG21, TCTN1, ITPRID2, ZNF207, PSMC3, TLE3, MED15, VCP, CNP, RUNDC1, CDCA8, RFXANK, SF1, SRA1, NFKB1, HLA-A, JDP2, IL32, PSMD8, XRCC3, BCL11B, GTF3C3, CLINT1, BSPRY, PEX12, BLNK, SQSTM1, FBXL5, RSL1D1, ANKRD30B, NSFL1C, FKBP8, GLYR1, MED13, ATF6B, THADA, ABCF2, NCOA1, NPHP4, RNMT, SRXN1, CLPB, RIN3, CRTC2, MRPL55, CNTNAP1, FNBP1, CNOT10, UBQLN4, CHD2, PAK2, CREM, GNA13, RPP25L, NOA1, CD96, IQSEC1, HDGF, HSD17B8, ARL6, JUP, KMT2C, VPS51, CLCC1, UIMC1, SND1, NIPBL, ZC3H15, CD99, HIC1, CBLB, HIP1, TKFC, WTAP, ELOVL5, RRM1, TRIM24, EIF2AK3, PCGF1, IFT57, PPAN, NF1, EIF2A, POLE2, SRP14, FLNA, FHOD3, NUMA1, PLEKHA2, PWWP2A, GTPBP2, ADD1, RANBP10, SYT15, NFYC, CUL7, DBF4, FDXACB1, MB21D2, SGF29, PABPC1, APPL1, MCM3AP, PLRG1, FANCE, UBA5, PPP1R2, ELMO1, ARHGEF7, RAB7A, ARHGAP31, FTSJ1, ILK, EPB41L2, PRKACA, AQR, PRMT2, VASP, TMEM229A, HNRNPA0, SCARB1, ARID1B, RIOX1, FTO, XPO6, RNF123, PPDPF, KMT2B, ATF6, CA9, AMZ2, PIP5K1C, KDM5C, MZF1, PRKAA1, ARID1A, LDLR, ZC3HAV1, SEC14L1, FKBPL, SLC12A2, BCAS3, NIPAL2, KAT6A, CDK4, ADPGK, RNF26, ASXL2, HMGN4, TCOF1, PLCL2, DDX21, CREB3L1, TRAF4, ELP1, NFE2L1, ARID4A, KDM2A, CYTIP, ELF4, BMAL2, TONSL, YDJC, GNPAT, MLF2, SHLD1, H1-3, TRMO, DCAF6, POLR3K, SCRIB, HEATR1, APOL3, COX7B, MAZ, PFDN6, HECW2, CCDC6, PHB2, LIN54, DPYD, RUVBL1, ZDHHC24, GOLGA5, ICAM1, SNX17, TMPO, SPEN, AP2S1, RAB8A, ZBTB3, CCSER2, PRMT3, DDX5, ZNF316, SREK1, CEP89, SCAMP2, BAG6, GSE1, SH2B2, FBXO33, CDT1, ALKBH6, ZNF106, CHST14, UBAP1, HMGXB3, CPSF2, PHRF1, DNM1L, SP4, ZXDC, MRPL40, FHIP2A, CAPRIN1, TTF2, PRCP, CUL1, ARHGEF39, GDAP1, UQCC2, CDKN2A, PRR14L, TPX2, ATP2A2, ALYREF, DHCR24, EYA3, DENND1C, ARID4B, MAP4, MADD, MAD2L2, PBRM1, SUB1, THAP4, RPS3A, KLHL9, EWSR1, CCNK, SAMD4B, PKM, MTERF1, ALS2, DPY30, TMEM69, SUPV3L1, LEMD3, DYRK4, PROSER1, CCT5, TMCO6, UBE2A, ANLN, NAP1L1, H1-5, ETS1, PPP2R3C, MTCH1, APOBEC3G, ACOXL, STARD13, BTF3, LGMN, UBA1, RBM10, DBR1, PSMA1, WDFY4, NUCLEOLIN, IKBKE, ARFGAP3, IL21R, PTPN6, FCSK, UBR5, GRIPAP1, PDLIM2, PSTPIP1, PSMB1, EFNA5, PANK4, ZNF589, RCCD1, PLD6, GSDME, DOCK10, COA1, ZNF532, RBM39, ATG13, TADA2A, DDX49, RIC3, RFC1, RPL28, HMG20A, VPS41, ENC1, ARHGAP9, SLC3A2, SLTM, SF3B3, KRR1, MRTFA, ZZEF1, PSMA4, ALPK2, PRR12, USP6NL, FAM168A, NCLN, GPN1, STK10, SBF1, PCM1, RAD51D, CSNK2B, NUP35, ADRM1, KLHL24, ATOSA, KATNIP, E4F1, XRCC5, PALB2, RAD51AP1, APIP, STAU2, UBE4B, TRAPPC4, TPRKB, BSG, TSR3, PHKA2, LCP1, DGKD, SUPT4H1, RFWD3, SEC24D, TNKS2, CDK5RAP2, SMAP2, PPP2R5C, POLR1E, PARPBP, INPP5D, TRMT1L, GTF2F1, AMBRA1, CCT8, RRP12, KAT2A, CKLF, RNF40, MRPL52, NUF2, SDCBP, YBX3, RACGAP1, HMGCS1, GAPDH, DHX15, MAP2K7, RNF20, SLC25A3, GUCY1B1, USP11, PANK2, AP3D1, MR1, TMED4, SNAPC4, ZFP36L1, GGA1, TMEM38B, SIPA1L1, TMEM177, EID1, ATP5MC2, ARPC4, PSMA5, TINF2, SBNO1, BUB1B, ATL3, CENPE, IDI1, NONO, C11orf98, NFKB2, DDB1, GPC5, PYCR1, PGK1, GCSAM, ARHGAP10, TLK2, PRKAR1A, TP53BP1, ASPM, ABCF1, CHUK, TRIM33, RPUSD1, GPS2, FAM174B, CABIN1, MYBBP1A, IFNGR1, XIAP, TRAPPC12, SCAF11, OMA1, POLR2H, DMXL1, LIMA1, CD22, EIF4G2, IFT74, PDCD6IP, CDKAL1, RUNX3, DCP1A, MSX1, LAS1L, PPFIA1, PI4KA, MOB3A, BAZ2A, PSD4, BIRC6, NR3C1, IRF4, B4GALT1, PSME3, COL4A5, HEATR3, TMEM154, NUDT19, RPN1, FBXO34, RNF216, PRRC2B, EMG1, LTN1, HMGA1, UBAP2L, HECTD4, WDR3, FOXK1, LPXN, PPP6R3, FKBP11, TLN2, GAS6, IQCB1, PARP10, KPNA3, MIEF2, HLA-B, ZFR, NFATC3, PSMC1, DSCC1, CXCR4, RAVER1, STAT6, DCAF13, ZNF451, TAX1BP1, STAT3, RAD1, ZNF567, NFX1, RAB11FIP1, AKAP17A, COIL, PHGDH, SCAP, BORA, SNX29, STIM2, UQCRC2, ERGIC1, SZT2, NADK, P2RX5, NUP93, EXOC3, EPHB1, STYX, U2AF2, MED11, SHQ1, UQCR10, EFTUD2, IST1, PATZ1, HSPA14, MIDEAS, PSMD14, ZNF217, RBM14, KLHL26, ORMDL3, TP53, IFIT3, UQCC4, KAT5, GCLM, GOLPH3L, ZNF831, BLK, NCAPG2, C6orf120, TMEM9B, ZMYND8, APC2, PPRC1, MFN2, GDI2, RMDN1, ZFAT, NOL6, TEP1, ATR, LY75, MVB12B, NOP56, RIF1, RNF114, HUWE1, SIPA1L3, TUBGCP6, DOCK11, TCEA2, DYNC2I2, ARHGAP35, MAN2B1, PDLIM5, NDUFV1, MACF1, PEX5, MRPL19, AKAP8, ZC3H10, RPF1, TBC1D22B, TSSC4, ABCB7, RIDA, RPF2, DCTN1, TYMS, TMSB10, COPE, GCN1, ARCN1, NHERF1, AKR1A1, PCID2, EMSY, SETD2, ZNF608, GRK2, PARN, TPGS2, CFAP57, SNRPC, RAB11A, RASA3, ZNF644, C21orf91, SURF1, BRIX1, UBE3B, TYK2, DENND4B, TUFM, CAT, PRCC, NUP188, MRPS11, SLC37A1, SACK1D, NLRC5, DENND4A, PSMB6, WARS1, CDS2, PDS5B, TSPAN33, NAPRT, CTC1, HYOU1, PLEC, PER1, SH2D3C, TBC1D1, GTF3A, FLYWCH2, MFN1, UNC119, DIS3, MTHFD2L, CEP57, SUV39H2, SLC75A1, KIF2A, PLCXD1, TRIM26, DNAAF5, RAD54B, CCAR2, AZIN1, TRIM27, CASP2, PIEZO2
